Paper: PMC13523862
Source: Rummagene, which extracts columns of genes from supplementary tables. Genes are given as human symbols even where the study used another organism, and not in the table's order.

Column: v1.xml-TABLE_4-Gene_mutated
Genes (24): ABCC6, ACVR1, AGT, ANKH, ARSL, FAM111A, FAM20A, FAM20C, GBA1, GGCX, HBB, KARS1, LBR, LMNA, MGP, NRROS, NT5E, PHEX, PIK3R1, PTCH1, SLC29A1, SLC34A1, TBCE, ZBTB20
